Paper: PMC4451460
Source: Rummagene, which extracts columns of genes from supplementary tables. Genes are given as human symbols even where the study used another organism, and not in the table's order.

Column: mmc1.pdf-0-Chain_E; mmc1.pdf-2-Chain_F
Caption: Supplementary material
Genes (6): RPS13, KRT9, F11, ELSPBP1, SLC25A5, RPL14

Column: mmc1.pdf-4-Chain_F; mmc1.pdf-4-Chain_E
Caption: Supplementary material
Genes (6): KRT15, F11, RPS13, RPL14, RPS16, ELSPBP1
